Paper: PMC13675920
Source: Rummagene, which extracts columns of genes from supplementary tables. Genes are given as human symbols even where the study used another organism, and not in the table's order.

Column: mmc1.docx-1-Target_gene
Genes (10): CCL4, FGG, GAPDH, IL18, IL6, LYG2, NLRP3, NOD1, TC2N, TJP1
